Paper: PMC12497878
Source: Rummagene, which extracts columns of genes from supplementary tables. Genes are given as human symbols even where the study used another organism, and not in the table's order.

Column: 41598_2025_Article_18458.nxml-Table_2-Parameter_1
Genes (6): C12orf57 C5 C6 C7 CD1A RPL10
